Paper: PMC6959459
Gene lists read by software from the paper's tables and supplementary files (Rummagene). Names were converted to human gene symbols, whatever the organism studied; row order is not kept.

Column: ijo-56-02-0559.nxml--Gene
Caption: and FUT5 exhibited significantly worse RFS, even after adjusting for epidemiological and clinicopathological factors (**Table I**)  HRs for relapse-free survival based on the expression of fucosylation pathway genes of 217 patients with non-small cell lung cancerFUT2Q2 (25-50%)Q3 (50-75%)Q4 (75-100%)FUT3FUT4FUT6FUT8FUT9FUT10FUT11POFUT1GMDSTSTA3FUKFUT1Q2 (50-75%)Q3 (25-50%)Q4 (0-25%)FUT5FUT7POFUT2FPGTSLC35C1
Genes (18): FCSK FPGT FUT1 FUT2 FUT3 FUT4 FUT5 FUT6 FUT7 FUT8 FUT9 GFUS GMDS POFUT1 POFUT2 POFUT3 POFUT4 SLC35C1
